Paper: PMC4034044
Source: Rummagene, which extracts columns of genes from supplementary tables. Genes are given as human symbols even where the study used another organism, and not in the table's order.

Column: fimmu-05-00248.nxml--Short_name
Caption: and biology of the disease processes of both HCV viremia and MC vasculitis (Tables A1–**A3**)  Genes up regulated in all HCV vasculitis subjects compared to othersTIMP1EIF2S3OASLCD44CXCL16IRF2BP2RASGEF1B
Genes (7): CD44, CXCL16, EIF2S3, IRF2BP2, OASL, RASGEF1B, TIMP1
